Gene lists read by software from the paper's tables and supplementary files (Rummagene). Names were converted to human gene symbols, whatever the organism studied; row order is not kept.

Genes (19): NDUFB1 FDX2 ACAD11 CPT1C MTFP1 PRSS35 ACP6 CISD3 PLPBP DIABLO MRRF HOGA1 NDUFB8 ARG2 ATP5PF CHCHD6 OGG1 COMTD1 NDUFAF8
Column: ADVS-12-2411503-s004.xlsx-Sheet1-Downregulated_gene

Paper: PMC11967767
